Paper: PMC5015257
Gene lists read by software from the paper's tables and supplementary files (Rummagene). Names were converted to human gene symbols, whatever the organism studied; row order is not kept.

Column: 12967_2016_1007_MOESM1_ESM.txt--Gene_Symbol
Genes (401): CALB2, MAFB, MCAM, SGK1, SCG5, SLC30A3, ACVR1B, RPS6KA2, SPINT1, KYNU, SH3BP5, AHCYL1, TIAM1, MEF2A, TRIM8, SPP1, CAMSAP2, IL18, SIL1, NFIL3, CD53, LY96, KCNN4, C1orf54, MITF, INHBA, GSDME, SUSD6, IL1B, NRGN, TWF1, ATP6AP2, TGM2, DOCK3, BEAN1, CD226, PTGS1, MERTK, SLC31A1, SLC29A3, CYRIA, MT1E, ARHGEF40, MMP7, TIE1, LIN7B, BCL6, MMP12, KLHL2, FHL1, PHLDA1, GPR65, ADRA1B, RTN1, CTSL, LIMD1, TCF7L2, MT1X, CTNS, SLAMF8, MAN1A1, GSN, AUH, ITGAX, CSF2RB, DUSP4, CD84, H2AC6, RASGRP3, MMP19, ABCG1, DPYSL2, DOCK10, GPC4, TMSB10, MYO6, FOXO1, RASA1, IDS, CD44, APOE, TYROBP, SDCBP, OPLAH, NFKBIE, HOXA5, FGL2, ARHGAP22, IL1R1, PSAP, DCSTAMP, NR4A3, GABARAPL1, ADAM9, KRT1, DAB2, PPARG, MEF2C, PLAUR, CTSH, MYO1B, HPCAL1, LDLRAP1, HBEGF, SPATA2L, C3, OLR1, PI4K2A, SPINK1, PIK3CG, RFTN1, SERPINA1, PHLDA2, N4BP2L2, PPFIBP1, SH3GLB1, SLC20A1, TMBIM1, F3, ARMCX3, TNKS, CASP7, KLF9, AQP3, PEA15, CAST, PSD3, ZFYVE16, MT2A, CCL22, SLC30A1, ATP6V1H, SCPEP1, RIT1, CD68, PZP, IL1RN, IQSEC1, PTPRO, S100A10, DNAJB2, LPAR6, CNIH3, PLA2G7, RAB40B, TMEM53, TDRD3, FCER1G, CYFIP1, GALNT1, COX5B, DPYSL3, OSBPL11, DUSP2, TPST1, TNC, NES, PEX19, CSF1, RTN2, MT1G, CTSB, DBN1, CD63, CCL1, S100A6, EPS8, BHLHE40, NRCAM, PRCP, PROC, SMCO4, IER3, SMPDL3A, PPARD, TNFRSF21, ELMO2, MYOF, SERTAD2, BAG3, OSTM1, MTUS1, MYOZ1, GNG11, TMEM45A, CALHM2, TSC22D1, CTNNA1, RBM47, CXCL8, CD36, TUBA1A, BTG2, ADAM17, IL1R2, HS2ST1, ENC1, RABGAP1L, SPHK1, CCND2, PROS1, PGBD5, ADAMDEC1, SEL1L3, TIGAR, TBC1D9, CNGB3, ACSL4, BMP6, CD9, YWHAZ, SRD5A1, CKLF, MREG, CPE, TUBB6, ADAM28, ID2, MAFF, GPNMB, CCL20, LIMS1, CHST15, FRMD4B, LILRA1, ADM, PTCH1, STXBP1, LGI2, QPCT, LRP10, TRIM2, CCDC92, NUDT4, PAPSS1, WSB2, SLC12A8, CHST2, IGSF6, NDUFB6, PTPRE, ITGA6, TIMP1, FTH1, ARRB1, LEPROT, HOXA1, CYP1B1, NCF2, SPRY2, ABCB1, FBP1, DUSP7, TSPAN31, FAM13A, FCMR, CD164, AKAP13, SLC31A2, APOL2, CBR3, OTUB2, NPC1, CADM1, NPC2, KALRN, CD86, GPR137B, ITGAM, PDGFC, TM6SF1, ATXN1, ALCAM, NPL, MARCHF8, CLEC2B, AHNAK, BCL2A1, TRPC3, IPCEF1, GNS, MICAL2, ARHGEF3, MPC1, TDO2, TSPAN13, GAS2L1, KCTD12, FLRT2, CSTB, TMEM14A, AGRN, TAL1, TICAM1, DECR1, RHBDF2, PSEN2, RDH11, RGS1, TNFRSF1B, ITPR1, PJA1, CCL5, FYN, BHLHE41, AREG, MMP9, PAPSS2, STK38L, ERAP1, LGALS3, SLC7A7, NCKAP1, MB, PTPN12, IFI30, JUN, PNOC, ITGA7, TFPI2, RNF13, MTSS1, GLS, RGS2, ST3GAL5, RAI14, LIPA, MTHFD2L, CYTIP, GDI1, A2M, P2RX5, SLAMF7, SLC2A3, NRIP3, PILRA, CDKN1A, DSE, CYTH4, H2BC5, PLXNC1, TNS3, MINPP1, CYP19A1, SQOR, FCGR2B, EMP1, BMAL1, EGR2, GCLC, RAMP1, RGCC, ACAA2, FANCE, DUSP6, ACVR1, LASP1, ADGRL3, S100A4, ARNT2, ATP1B1, IL10RA, NRP1, CCR1, GALNT12, CA2, ARID5B, SPTAN1, SECISBP2L, SERPINI1, VWA5A, IER5, PDE4A, TOB1, ABCA1, LAT, PPM1B, ZNF804A, MSMO1, KCNJ2, DSP, VASH1, AQP9, CEBPB, GMPR, ATP9B, ENAH, ACP3, FN1, CKB, PIM1, OPN3, PLEKHO2, PCDH1, SDC2, ANXA2, LPCAT4, SIRPA, SMAD7, IL13RA1, LPL

Column: 12967_2016_1007_MOESM2_ESM.txt--Gene_Symbol
Genes (427): SLC41A3, CHKA, PSG3, TAS2R13, GOLGA2, FGF23, NOC4L, KCNJ14, GCNT4, GPC5, TNPO2, TBXA2R, B4GALT1, RHOT2, GNG13, MYH15, ARHGEF4, CDK16, SEC62, HNF1A, LAMC1, GTF2B, KRT5, HECW1, SIGLEC8, EGR1, KRT85, CA4, AXIN1, NID2, PTPN22, FABP6, ARRB2, ACAD8, H4C13, HSBP1, SEPHS1, PLXND1, KMT2A, TMEM259, CACTIN, GPALPP1, SPAG9, RPS10, PIGO, FER, SREBF1, MRPL22, VDAC1, SEC22B, ZDHHC3, WWTR1, CLK4, ARHGAP45, ZSWIM8, FAM149A, CCR8, MVB12B, SRSF8, PRDM2, DPYSL4, ATP5PO, ME2, VPS35, GCFC2, KLHDC8A, PLK4, LYRM2, ACACA, DIO2, PHTF2, CYP24A1, RBMS1, TM4SF5, C11orf71, NCAPH, CFLAR, NOSIP, VEZT, CALCA, THY1, TJAP1, CALML4, ALDH3B1, N4BP2L1, GAS7, L3MBTL1, ELN, PARN, COPG1, AGFG2, AP1G2, AKAP11, SFTPC, HGH1, LOXL2, PIK3C2G, GMPPA, PTPN11, PLSCR2, YJU2, OCRL, SMG6, TECPR2, SUGCT, MTNAP1, KPNA1, DDX27, NAXD, PHF2, CD27, MRNIP, SYDE1, DTX4, PBX1, DLG1, MBD3, PIK3R4, CNOT8, ILRUN, RPL15, EIF4E2, SLC16A8, DLEC1, UBE2I, TSSC4, MAPRE3, TCF15, MAST4, EXOC2, CDKN1C, GLI2, CDKL1, GEMIN8, DENND1C, ACE2, ZNF174, DNAJC1, FGF18, FOXJ3, NUDT21, GPR15, KDM5C, CSNK1A1, EIF3H, ADAM18, NUDT11, ADAM19, EXOC7, VWA7, DICER1, MTMR1, CDK5RAP2, GNAZ, RAB2A, ETAA1, FAM32A, ADPGK, SOX9, GAPVD1, KDM4B, DHCR24, GEMIN2, E2F5, YKT6, SEMG1, TREM1, EDEM1, SLCO2B1, CLTA, TOP1, ZNF211, RALBP1, BLTP1, RBP1, ELF4, SRBD1, NUP214, PBX2, DNAJC3, PLEKHA6, POLR3B, PTPN2, ZMIZ2, BPTF, TCEAL1, AMIGO2, VPS13B, RNF208, PTPRN2, RUNX3, PCDHA3, SLC6A2, ECD, KCNIP1, IPO7, INTS9, CRYGB, ESRP2, PIAS2, AMPD3, EVA1B, NTRK3, FGF6, CNNM3, OTC, LARP4B, COTL1, CCDC47, HAMP, ANK1, ASMT, SERPINB3, CLU, FEZ1, GOLGA1, TSC22D3, FEZ2, RANGRF, CR1, NOP2, CASP5, PLCB3, ZSCAN5A, SENP2, COL5A1, HOXB3, TBCB, EFS, CFI, HAX1, RECQL4, UBE3A, DHRS12, UBR2, UNC93A, BBS9, SRSF6, RBM23, CYP2D6, COL13A1, ITGA10, CYP2B6, MYB, TMA16, EI24, CDC50B, RPS16, HPS1, ADAMTS7, NRXN3, ROBO4, SOAT2, PIP4K2B, GABRB2, ATP9A, PDPK1, ITGA2B, ZFX, SCARB1, CCR10, EDC3, GATAD1, TGFBR2, SKIC3, RDH8, SPDEF, FBXO7, PIN4, NF2, RPS14, PNPLA2, BBS4, PPIA, ZNF556, BICC1, DCAF15, PRX, LTB, SCT, TM9SF1, NUP210, SCRT1, PPP6R1, AOX1, EXTL3, TENT4A, H3-3B, ZNF140, CD248, TPD52L1, ADD3, DNAJC6, NPBWR2, PSMA2, KRT83, WFDC8, FBXO34, TMEM11, IFNG, HSD3B2, SNRPN, SOX17, TAF1D, RAB6A, LMO3, SOS2, POFUT2, RFX2, OTUB1, ATP8B3, NCOR2, ACOX3, PFDN6, ENOX2, TRMT1, GPR32, NPR1, DTNA, PDLIM7, IFT46, C1QB, SH3GL3, PPP4C, CNTN1, PSEN2, TAF2, RBM39, ZNF16, AASS, PLA2G6, RPS21, SOCS3, ZNF3, FABP7, HINFP, METAP1, LIN7C, ENOSF1, EPHB2, GPD1, BLVRB, RALGDS, PIK3CB, ZNF142, PTPRD, FLAD1, TRIM23, SVIL, SH3PXD2A, BANP, ALDH3A2, SOX21, DRC8, DDX6, CHST5, AACS, ARHGEF12, MYH14, IER2, DIP2A, CHAF1A, SNTB1, DMAC2, LSM4, AKT3, EPHB4, BCL2L13, NDNF, BAZ1B, CRYGC, CCNG2, GLTP, S100A14, CHD4, DNAJC4, PLCH2, SETX, NBR1, AKT2, LAMA2, JCAD, CASKIN2, ST6GAL1, TMPRSS4, APOBEC3B, CASK, GCNT1, EOLA2, MTNR1A, COMMD3, FAF2, STX18, NELFA, RAB15, FTSJ1, IFT52, RRAS2, TNFSF11, LHX3, TUBGCP5, SP100, APBB2, DGCR6L, RGS9, CHCHD3, NAB1, CAMLG, FUT6, GLP1R, CYP2C9, TMEM151B, OPRM1, CYBB, PCBP2, SLC66A1, SLC25A16, CD177, GALK2, CCL21, TOGARAM1, ARHGEF9, CDR2L, PRRG2, UTP14C, TOB2, TTLL5
